Gene lists read by software from the paper's tables and supplementary files (Rummagene). Names were converted to human gene symbols, whatever the organism studied; row order is not kept.

Genes (203): CLEC4A, TRIM51, NKAP, TTC38, RASSF1, RBM28, RIPOR1, ZNF112, UGGT2, ABCB9, EEPD1, F2R, PRKCH, U2AF2, SLC46A2, CCNT1, CYREN, GZMH, PHGDH, ERMAP, COQ7, CBX6, KIR2DL4, SYTL2, SH2D2A, RUBCNL, KIR3DL3, FBXO38, HEBP1, OLIG1, LRRC8C, LYL1, AGK, NKG7, KIR3DL2, CREB3L2, CD7, SLC7A5, SLC35A5, EEF1A2, OSGEP, PRF1, CMKLR1, GZMB, MATK, DSTN, GALNT11, SSBP2, CDK19, NCR3, HSPA5, SNTB2, NDC1, ADGRB1, GIPC1, LPL, TOX, SLC35A1, TBC1D9, AKR1B1, CST7, OPRL1, HCST, MVD, IFITM1, PSRC1, DAPP1, ZNF827, TSEN54, SLC20A1, SELE, ALOX5AP, CD48, C6orf120, KIR2DS5, AK3, CBL, RAC2, TST, IL12RB1, ELANE, GYPE, EPOR, PRR5, GNGT2, LGALS2, LAG3, KIR2DL5A, ABCA1, ZNF467, ARHGEF35, SSBP3, TAF1D, AKNA, FRAT1, PTGDR, KLRC2, UBA3, TFDP2, HOPX, CD160, PPP1R16B, CLEC4C, NCOA6, ST3GAL6, ABTB1, ST8SIA4, TLR1, PHF7, ABCB1, KIR2DL1, LRRC8B, PLA2G4A, KLRF1, EVA1C, CBLB, NAXE, LRRC8D, SDF2L1, EVI2A, MANBA, CTSW, SLC8A1, PHF3, NMUR1, TLR7, ARK2C, GTF2F2, RTP5, CLIC3, CTLA4, KLRC1, PRPS1L1, RB1CC1, ATP5PF, ANKRD20A1, PYHIN1, HEBP2, ZER1, BRWD3, ARPC5L, NCR1, PARN, HSPBP1, ATP5MC1, HOXC4, ACVR1, NFATC3, RGS2, SNRPB, CSAG3, PDZD4, EDARADD, TICAM2, KLRD1, SLC15A4, STARD4, FAM135A, TTC16, KIR2DL3, FEZ1, ZNF708, TOMM40, SPON2, GPR162, PIP4K2A, CD8A, ISG20, CAPN12, TMEM109, PLAAT4, RHOBTB3, TRIP11, SLC16A5, GRSF1, GNLY, DCUN1D3, NCAM1, ATXN1L, OSBPL5, ARMCX1, NDUFB7, AGAP1, KIR3DL1, DPEP2, FXN, XRCC4, GLS2, FKBP11, DIP2B, APOBEC3C, GPA33, SCYL2, COL6A2, FYN, ASAP1, KIR2DS1, MAGEL2, LMO2, HDAC5, LITAF, JAKMIP2, IL18RAP
Column: CTM2-11-e434-s001.xls-Post3vsPre-Post-treatment_3_months_vs_Pre-treatment
Caption: t‐test of differentially expressed genes are shown in Figure 1B, and Supporting information Table **S1**  Table1  Click here for additional data file

Genes (43): P4HB, GYPE, B3GALNT2, PTDSS1, TGM1, KAT8, MARCKSL1, ACVR1, ZNF484, CBFB, ILDR1, WDR45, AMD1, CLDN7, S1PR5, IFI6, BCKDHA, RTF1, ZNF624, LIN9, SLC30A3, DYNC2H1, SYTL2, CLINT1, INSR, MYOZ1, ZNF500, MYLIP, ATP6V0A1, PLOD3, PSMD3, SNRPD1, ADK, EDEM2, CLPTM1L, ATP13A2, RGS3, TMEM170A, GPS1, PCGF3, RCOR3, SLC36A1, AGO4
Column: CTM2-11-e434-s001.xls-Post6vsPost3-Post-treatment_6_months_vs_Post-treatment_3_months
Caption: t‐test of differentially expressed genes are shown in Figure 1B, and Supporting information Table **S1**  Table1  Click here for additional data file

Genes (97): SRC, GZMM, CSHL1, TMEM14C, RACK1, TATDN2, MYCN, SLC39A7, ATF2, SLC7A5, MIGA2, CEPT1, FBLN2, ELOVL6, CFAP20, PITHD1, ZNF804A, C6orf136, DHRS9, ASB6, MPL, IL24, NMUR1, NCAM1, LTBP4, LRRC8B, PTK2, SPATS2, OSTCP2, MLXIPL, PTGER2, TOMM40, ANGPT1, NKG7, SERPINE2, GTF3C1, FAM174C, TNNC2, SLC25A4, HEMGN, BACC1, AFG3L2, NOL7, RAB5A, MED1, NCR3, SCYL2, IRF8, COMMD7, RPL36AL, TSEN54, GREM1, ACOT4, NME6, TMEM258, SLC24A3, ITPRIPL1, CD8A, FAM167A, BFAR, CCDC136, SEC31A, HAAO, BUD23, HLA-DRB3, SNTB2, IL15, COX7C, TRIB3, ARHGAP21, EMSY, NAPSA, E2F4, ZBP1, HGD, ZNF280C, SMARCB1, CFAP161, CLPTM1L, DAGLA, EBP, DTWD1, AKR1B1, GALNT11, SDF2L1, CTSW, RTP5, SEC61G, TFDP2, PTP4A2, FBXL2, RNF14, TSPAN5, TMEM109, HSP90B1, CD1E, AAR2
Column: CTM2-11-e434-s001.xls-Post6vsPre-Post-treatment_6_months_vs_Pre-treatment
Caption: t‐test of differentially expressed genes are shown in Figure 1B, and Supporting information Table **S1**  Table1  Click here for additional data file

Genes (18): CTSW, NMUR1, TSEN54, RTP5, CD8A, LRRC8B, SCYL2, NKG7, SLC7A5, TMEM109, GALNT11, SNTB2, NCR3, AKR1B1, NCAM1, TFDP2, SDF2L1, TOMM40
Column: CTM2-11-e434-s001.xls-Common_btw_Post_3_and_Post_6-Common_gene_between_Post-treatment_3_months_and_Post-treatment_6_months
Caption: t‐test of differentially expressed genes are shown in Figure 1B, and Supporting information Table **S1**  Table1  Click here for additional data file

Genes (39): KLRC1, CTSW, NCR3, PYHIN1, TTC38, IFITM1, AGAP1, KLRD1, CD8A, KIR3DL1, KLRF1, SPON2, ARK2C, GZMH, SDF2L1, NKG7, PTGDR, KIR3DL3, CBLB, HOPX, GZMB, IL18RAP, KIR2DL1, PDZD4, CST7, KIR3DL2, NMUR1, CLIC3, KIR2DL3, KIR2DS5, LAG3, KIR2DL4, TSEN54, FKBP11, HOXC4, NCAM1, PRF1, CD160, GNLY
Column: CTM2-11-e434.nxml--Symbol
Caption: fold‐change (log2FC) and P‐value (paired t‐test) of differentially expressed genes are shown in Figure **1**  Top 40 of differentially expressed between post‐treatment 3 months versus pretreatmentGZMBKLRD1GNLYKLRF1PRF1CLIC3KIR2DL3GZMHNKG7KIR2DL4CST7CTSWKIR2DL1KIR3DL1CD160KIR3DL2RNF165TTC38KIR2DS5LAG3PYHIN1SPON2HOXC4PTGDRKLRC1IL18RAPAGAP1NCR3CBLBNCAM1TSEN54SDF2L1PDZD4PRSS30PNMUR1IFITM1FKBP11KIR3DL3HOPXCD8A

Paper: PMC8214860
